Paper: PMC11101681 (part 5 of 25)
Source: Rummagene, which extracts columns of genes from supplementary tables. Genes are given as human symbols even where the study used another organism, and not in the table's order.

Column: mmc2.xlsx-SAINT_NT_Analysis_GINS1_vs_GFP-PreyGene
Genes (874): DPM1 RPL30 TXNL1 PRPSAP2 AGPS POLA2 TTN SEC23B THUMPD3 RPS5 KPRP SEC61B PPP1CA TOPBP1 KHSRP CYC1 PTPA TECR CPNE3 RPS6KA3 ADSS2 NAMPT DVL3 NDUFV1 SUPT16H MCM4 DEK CNOT1 EEF1B2 HAT1 GTPBP4 EIF3K DNAH3 SMC4 PDS5A NUP50 RPL7 HSPA4 RPL23A VRK1 PALLD RPS20 SFPQ ACLY HEATR1 CAP1 VAPA DDX6 ADSL EPHB3 H1-2 NOP58 C1QBP HSP90B1 DNPEP PSMC2 SAP30BP NOL8 SKA3 DNMT1 EPHX1 RPL8 AAAS SPART ACACA TUBB PSMB5 HDLBP ACOT7 RPL5 ZFHX3 DVL2 DDRGK1 PES1 CACYBP RECQL LTA4H PDCD6 PSMC1 YTHDF2 ARGLU1 CYCS GINS2 FEN1 RPL10A SNRNP200 CDK2 HSPA4L DARS2 ZDBF2 RRM1 PFN1 HNRNPU GNL2 SRPK1 NAT10 ECI1 RPS14 NFKBIE ATXN2L BSG TSN ARAF TCOF1 RIC8A RPL24 PSMD12 RUVBL1 CFAP91 RPA2 DYNC2H1 SURF4 STK33 COPG2 TMED9 TOP2A PRDX1 MARK2 SYNGAP1 TWF1 NSF ATP5MK PLS3 AFG3L2 HSPA8 ZMYM4 AP2M1 RPL12 GINS3 ME2 MCM3 OCRL RAP1B EIF3M CCT7 ANKFY1 KARS1 RPL13A IQGAP1 RBSN PPP1CC CUL1 RPL35A TMX2 TPI1 GNPDA1 B2M ZNF622 ATP5F1A IMMT ARPC2 EIF3H ZSWIM8 NUFIP2 HNRNPK ECPAS APEX1 PSPC1 SLC16A1 FARSB AKAP1 RFC3 NOL11 MT-CO2 VDAC1 PARN CCT8 U2AF2 SF3A1 TRIP11 PPP1R9A SEC24C CD2BP2 CCDC22 NPM1 MAD2L1 RPL36 YWHAE SERPINA3 ANKRD26 EPRS1 DHCR7 HNRNPC MCCC1 GART GOT2 PSAT1 PSMB2 PTPMT1 PPIA BZW1 ARPC4 API5 RBBP4 CHAMP1 COPS3 EIF2AK2 RAB14 XPO5 TUFM SNX1 GMDS ACTN2 HIRIP3 EMG1 PYGB MAPK1 PRPF38A TOMM20 NDUFS7 SF3B3 ZFR FLII NMT1 INTU CNN3 UBA2 LBR PPP6C TIMM50 NUDC TAOK1 RNGTT EEF1A1 LAMA2 SKIC3 HSD17B12 EFTUD2 RPS4X VDAC3 MPDU1 AMPD2 KPNA6 RRM2 XRN1 RBM27 ETF1 SMCHD1 RPL32 FTSJ3 KNOP1 JUP EIF4A1 COQ8A TMED10 XPO1 USP39 RAB6A CFAP99 SMC2 EXOC5 RHEB EXOSC9 HNRNPR NSFL1C RPL18A EFCAB6 CDK5RAP1 CDC73 ARCN1 TAF9 MCM7 LDHB DNM2 ABCC5 RAC1 RPL37A ZC3H11A SRP54 SNAP23 IDH1 RPL17 EXOSC10 SNX5 BCAP31 NDUFB5 OBI1 RPL13 SETX DNAJB1 PRKDC CMYA5 RPL31 RPL15 SRPRB MDC1 PRDX3 PSMD8 AHNAK NCAPD2 ACOT9 SRSF11 CCT5 RBM39 EIF2S2 OSBP SNX9 KIFBP KRI1 SET FLNA AP1G1 SLC25A11 RARS1 HARS1 RPL29 GNAS ATP1A1 ELMOD2 SERPINA1 CROCC HPRT1 NEK1 TPP2 EBNA1BP2 FDFT1 KNL1 DIAPH1 ANXA7 RAB5A MYH6 PRMT1 RPL6 PSME1 PEBP1 RPL21 CLIC1 XPO7 XRCC5 PCCA ELAVL1 MYBBP1A DPYSL5 PNP VPS35 MAT2A TOP2B SCO1 EIF4G3 STIP1 BLTP3A SAFB SLC25A3 ESD NAP1L1 LRRC59 ORC3 IFT74 KIF5B AHSA1 AAR2 RCC2 KRT18 TNRC6A POLD3 FARSA SSRP1 RTN4 COPB2 ZGRF1 SNRPB PPP2R1A PRDX6 SIPA1L2 RUVBL2 ERCC5 ATIC ABI3BP USP14 CSE1L PSMD3 U2SURP PITPNB SLC25A4 CCT3 KIF11 DDX5 NARS1 CHMP4B SRP68 CTTN IRS4 AIMP2 MRE11 SMU1 NAA15 TOP1 EIF4ENIF1 RNPEP VAT1 NACA COLGALT1 ACTR2 SAR1A RPL7A TBC1D10B RPS25 NKRF RPS29 ANO5 CDIPT APBB1 PA2G4 SNRPD3 FMR1 RBBP7 MTHFD1 SEC63 SMC3 NOP2 ACADVL EIF2S3 NME3 EIF3E EIF4G2 NBAS CCDC25 MDH1 RACK1 RPL3 ALDOA PIAS2 ILF3 THRAP3 PSMD4 ACO2 WASHC5 LARS1 PPP2CA MRTO4 PGRMC2 CUL3 LUC7L3 CRNKL1 ARF5 RPL19 RPS19 TMX1 WDR70 RPL22 PFKM BRI3BP HNRNPF PHB2 GOT1 SUB1 CKMT2 RPS18 EIF3D SCAMP3 CCT2 ATP2A2 MYH10 RPS3A LMAN2 PSMA7 ENO1 RPS11 UQCRC2 PCBP1 TMEM97 TALDO1 BLMH PCBP2 TRAP1 RRP1B TOX4 CHD4 LDHA VIM GFPT1 DDX56 CUL4B CLINT1 RPN1 SMARCA5 LRIF1 RAB11B PFKP DPP3 DAD1 ARF3 SF3A3 GINS1 NOC3L ABCE1 CSNK2A1 ARHGEF2 NUP153 HSP90AB1 KHDRBS1 WDR18 ANXA2 RER1 ABCF1 LIMD1 MAP1B SNRPE RPS6 RPS26 CYB5R3 COPA PLEC RPN2 PAICS RPL14 LCP1 TYMS PPIL1 L3MBTL3 ABCF2 GPATCH4 RPS15A DHX8 EIF4A3 SND1 HAUS6 SF3B2 YWHAZ SLC25A13 PSMD7 EIF3A PRPF6 ATP5F1B ACSL3 CCT4 SEC22B CLUH PRMT7 ASS1 NSUN4 DCHS1 AARS2 GCN1 ISOC1 DDX17 PGK1 RPS3 HSPH1 ROCK1 HCFC1 CC2D1A GNA13 COXFA4 SMARCC2 RRP12 EXOC4 SLC25A12 RBM25 CDC37 CKB CKAP4 PSMD6 USP47 MYH14 FUS RAB1B PGM2 RPS27 LIG3 ALDH18A1 DRG1 MYH9 AP1M1 TMPO PGAM1 RAN DYNLL1 S100A9 RPS16 STT3A H2AZ2 MACROH2A1 SMARCE1 FDPS CUL5 TAGLN2 ALDH7A1 CARM1 AHCTF1 NOP56 RNF213 ATP5PB YWHAQ HSPA1A KPNA2 LRPPRC MSH6 GLS YARS1 PDIA4 VCP NPEPPS DDOST PSMD11 NUDT21 HTATSF1 ACTN4 SUMO2 ASNS MAP7D3 ARPC3 HBB CASQ2 EEF1A2 TRIP13 ANXA5 TP53 PIH1D1 PSMD13 UBA1 TLN1 TRAPPC3 CD2AP FANCI SAFB2 CAND1 LARP1 ELOB PTBP1 RPLP0 TP53BP2 RAB7A CDK1 NUDT19 PFKL EIF5A MDH2 DYNC1H1 PREX1 MTDH PFAS CISD1 ARF4 TASOR2 SDAD1 GANAB ATAD1 MAPRE1 SFXN4 CAPZA2 H4C1 WARS1 RPS27A MAP4 ADAR PGD ILF2 AARS1 CFAP20 HDAC2 BLM PRMT5 PHGDH PYGL KPNB1 PC OGDH GHITM IK PRPF8 NDUFS3 AMBP CHORDC1 RSL1D1 RPL4 DSG1 ERLIN1 GEMIN5 DHX15 TARS1 OAT GPKOW DDX3X BRIX1 NUCLEOLIN SRBD1 NONO DHX9 SRSF3 MAGOHB EEF1E1 HNRNPA2B1 CAD RHOA RBMX PPP2R2A SON ATP5MF LIG1 PAIP1 SYNE2 HM13 RAB2A HSP90AA1 PCNP UBE2M RPL9 EBP WDHD1 TBC1D15 CADPS2 FXR2 XRCC6 EPB41L3 CKMT1A TPX2 ATAD3A TRIM28 VDAC2 TRIM25 MYBL2 BCLAF1 JAGN1 FAM162A RPS2 SNRPD1 DSP EIF3B FASN STX7 MYO6 PSMB1 SNX27 PLAA VPS26A DDX42 NNT ATP5MG TMEM33 CISD2 MSN PLOD2 PSME3 RPSA GNA11 SLC25A1 SHMT2 PLD3 RIF1 EIF3L RPLP1 DST EIF3C TNXB NUP210 HSPBP1 ATP1B3 EDC4 NCBP1 MCM5 RILPL1 RPS9 PDCD5 SYNCRIP AGTPBP1 NCOR1 HSPD1 GDI2 DDX21 RPL7L1 XIRP2 GIT1 VARS1 RPL18 NSUN2 EEF2 COPS7A RANGAP1 AHCY CCAR2 CUL2 VCL HIGD1A MCM2 RPL28 HNRNPA1 DDX39B ESF1 NUP214 EPB41 CCT6A HLCS PSME2 CTPS1 SHROOM3 RPS8 CLTC STAT1 MYH7 CEP192 EEF1G SLC25A5 EIF2S1 RPL11 MAST2 HNRNPM CBR1 SETD1A GAPDH AHCYL1 PRKAG1 IPO7 TCP1 MKI67 CBX1 SF3B1 MTA1 NASP NUP93 DDX18 LAS1L SFXN1 GPI CSTF3 TOMM40 SART1 CEP350 GOLGA3 FHL1 FBL COX4I1 SHTN1 PKM PARP1 ATG2B IGF2BP1 APC SUGT1 MATR3 HACD3 GBE1 ALDH3A2 PGAM5 LYZ SEC61A1 ISYNA1 IARS1 PPIB STMN1 SLC25A6 H1-4 DARS1 CGN CALML5 SSR4 RPA1 PARVA ABTB2 DNAH11 CANX RPL34 SDHA DDHD1 RAB21 EMD TKT HNRNPL DVL1 NHLRC2 PDIA6 NOC2L PSMA4 REEP5 PRPS1 RPL27A PHB1 PAFAH1B1 MPC2 RAB5C RPL38 IPO5 FLNB RANBP2

Column: mmc2.xlsx-SAINT_NT_Analysis_GINS1_vs_GFP-HEK293FT_Control_selection; mmc2.xlsx-SAINT_NT_Analysis_GINS1_vs_NLS-HEK293FT_Control_selection
Genes (24): GINS2 CD2BP2 NACA DVL3 DVL2 SUGT1 CKMT2 TOPBP1 DVL1 TXNL1 AHCTF1 GINS1 RBM27 GINS3 SERPINA1 MYH6 PCNP OBI1 AMBP MAP1B ACTN2 NSFL1C CASQ2 MKI67

Column: mmc2.xlsx-PROSTAR_GINS1_HU_filter_Log2FC-Protein_Name
Genes (889): GIT1 TMEM63A FLNB TOPBP1 TOMM20 AP1G1 EDC4 TMEM33 CC2D1A MCM4 CDK5 RPS15A LRPPRC ALDH18A1 PFKP NSUN2 PSMD4 LTA4H HNRNPF HNRNPU RBBP4 RPL29 ARCN1 ORC3 PLAA MSN MPDU1 ANKFY1 XPO7 MDC1 RPS27 CISD2 CHD4 TMX1 EIF3M RPL31 UQCRC2 ARHGEF2 FAM162A MSH6 ERLIN2 OSBP CARM1 LARP1 USP14 PDIA4 DDX39B DVL3 RPL38 NT5DC1 PGM2 NAA15 RBSN AHSA1 IARS1 PSMD7 GCDH DEK COPB2 DPY19L1 TAF15 SUB1 SETD1A HDLBP PES1 ABCE1 DDX6 PITRM1 KPNB1 SAP30BP SMC4 ATP5MG SURF6 CALML5 ILKAP CUL4B PKN3 APMAP ARPC2 MYH7B SNX2 ANXA2 YWHAZ PSMA7 ATP5F1E UBA2 EPRS1 ACOT7 NUDT19 OGDH PDCD6 SUGP1 RPS9 KNL1 CSTF2T ZC3HAV1 RPS20 POLR1B SPTBN1 SLC25A1 ATP5MK CYC1 EIF4G2 PSME1 SF3B1 FIGNL1 SLC16A1 SCO1 PSMC1 LAMA1 GDI2 KPNA2 MYH6 H4C1 PARN ELMOD2 RPL27A EEF1A2 CLTC SLC25A3 BSG RPL21 RANBP2 MCM2 BRIX1 PPP1R10 DIAPH1 PPIB STK39 ALDOA GHITM API5 RAB2A EBP SSB TALDO1 EEF1E1 SNRPB LAS1L PRMT1 SRBD1 PRPF8 GSPT1 RPL14 MYH9 TRIM28 ARGLU1 PPP1CC LUC7L3 EFTUD2 PC NCBP1 DDX56 RECQL TMEM97 MRPL48 CLUH RNPEP FDPS DARS1 AMBP RPL4 NDUFS7 IRS4 CNOT1 AIMP2 CFAP20 NAP1L1 RPS11 RNF169 HAUS6 EIF4G1 DYNC1H1 APBB1 SSRP1 HIRIP3 RPN1 KMT2D RANBP3 ADSS2 TOP2B ATXN2L CTTN POLR3C RNGTT VCL GANAB NAE1 NUDT21 PRRC2A MRTO4 CLIC1 EEF1B2 NKRF SF3A3 CBR1 SKA3 RESF1 RPL37A CAPZA2 VCP ZC3H11A NOP58 PAICS FASN H1-2 PKM SNRPE EEF1G ADSL ARF5 NNT ENO1 SDHA FLII ATAD1 NHLRC2 PABPC1 HBB EIF3C SET FANCI PFKL EIF5A PPIA RHOA HSPBP1 USP39 GTPBP4 SMARCE1 APEX1 STX7 YARS1 LDHB ZNFX1 CBX1 IPO5 NSUN4 AKAP1 CHAMP1 VDAC2 SNRPD3 RANGAP1 RPL17 KIF11 RPL7 KRI1 CYCS MTREX PSMC2 PRDX6 CFAP91 ATAD3B THRAP3 ATIC PCNP CKMT2 PDCD5 PDS5A PHB1 XPO5 ZMYM4 PSMA3 UBE2N HNRNPA2B1 MCCC1 POLD3 HNRNPM ECPAS GAPDH AFG3L2 NPEPPS DVL2 MAP1B AGPS HLCS RAB5C TRIM25 EIF2AK2 ILF2 KPNA6 TLN1 PGD RPL9 HNRNPL JUP PRDX1 PRKDC PSPC1 ERCC5 VPS35 HEATR1 PARP1 YWHAQ LMAN2 WARS1 RRP12 HK1 SFPQ GMDS ITPR3 SUPT16H PRPS1 AARS1 RPS25 C1QBP SFXN1 SEC61B TUBB ARAF LRRC59 RPS14 EMG1 COPG2 SNRPD1 RPL18 DDX5 GFPT1 PGAM1 GINS1 SF3B3 SAR1A TP53 EXOSC10 RAB1B NMT1 CDC42BPA GNAS NUFIP2 SHROOM3 SON PAFAH1B1 RPS4X CASQ2 AHCY FARSA FBL MRE11 L3MBTL3 MAPK1 PRDX3 EIF3E PRMT7 LCP1 PPIL1 GOT1 HSPA5 ACTN4 TCOF1 SEC22B NUP93 PSMD8 SNRNP200 CLINT1 SMCHD1 OBI1 GINS2 CKB COXFA4 PREX1 RPL7A PTPA RPA2 FTSJ3 CMYA5 PYGB RPS26 CDK1 ASNS WDHD1 STT3A NOC2L DDX42 MIF MACROH2A1 DRG1 TECR SLC25A6 GART CDK5RAP1 ATRX SALL2 RBM10 YWHAE CPNE3 MTHFD1 SART1 PLOD2 PYGL NUDC SCAMP3 PRPF6 KHSRP RPL28 FXR2 SLC25A13 KIFBP CKMT1A CCT5 DHX9 GNA13 SDAD1 EIF4A3 FBLL1 KPRP CCT6A RER1 YKT6 NAMPT PSMB1 MCM3 ATP2A2 DDRGK1 GOT2 SND1 MSH2 CRNKL1 ETFA PGK1 SMC3 ACACA ACADVL MAPK13 PCCA CGN RAB14 WASHC5 TOP2A RRP1B ATP5F1A PFN1 SYNCRIP ANXA7 ACLY UBAP2L MOB1A COPS7A LRRIQ1 SQOR TIMM50 RPS19 POLA2 TRPS1 NDUFS3 TWF1 CCT2 ATP5PB TBC1D10B OCRL CAD RPS5 TOX4 ME2 U2AF2 TUFM SRPRB EPHX1 RFC2 MAD2L1 SLC25A11 COLGALT1 HSPA1A HDAC2 DARS2 MAP4 EEF1A1 VIM LYZ CSTF3 RPL18A ZDBF2 PGAM5 RSL1D1 RPL13 LRIF1 EIF3A ST13 HNRNPC CDIPT PITPNB TXNL1 RAN MAP7D3 SERPINA1 CUL3 SF3B2 S100A9 RPA1 CDK13 UBE2M TARDBP CKAP4 TCP1 HSPD1 NOL11 GPI RARS1 RPL32 RPL11 TTN SHMT2 VRK1 TBC1D24 RPL34 RPL13A NUCLEOLIN DSP MYBL2 HIGD1A SEC63 TARS1 TOP1 CHD8 IK GCN1 DVL1 TRAPPC3 KHDRBS1 RPL10A EIF4A1 SLC25A5 EXOSC9 KNOP1 PLD3 RBM27 CTPS1 NCOR1 DNMT1 RAB6A PSME2 RAB7A DAD1 PRPSAP2 KARS1 U2SURP LARS1 LDHA SUGT1 LIMD1 HBS1L RHEB MAT2A DHX8 PDIA6 ECI1 NACA EMSY KIF2C DPM1 ADAR SAR1B DCDC1 EBNA1BP2 XPO1 NOL8 GAPVD1 ELAVL1 PHGDH IFIT5 TMX2 PCYOX1 HACD3 DDX21 TYMS ATP1A1 JAGN1 MDH2 NUP153 TAGLN2 AARS2 HSPA8 BLMH FARSB MTDH PUS1 HSP90AB1 HM13 MPC2 PAF1 TRIR FHOD3 CAP1 KRT18 RBMX ARF4 PA2G4 RPL35A EMD DDX17 RRM2 PSMD6 HNRNPD RPL30 RPSA CD2BP2 ALDH3A2 CHAF1B MDH1 PRC1 GEMIN5 RPS10 CROCC XRN1 CCDC22 TPX2 DDOST EIF3H CCDC154 PSMB2 FDFT1 PSMA4 PRPF38A RPL23A WDR18 TKT RACK1 AHCTF1 RPL12 CHMP4B CISD1 HSP90AA1 ATAD2 PDXDC1 MAPRE1 TRIP13 RBM39 SNX27 CAND1 ANXA5 SKIC3 SEC23B GINS3 RAB21 MTA1 KBTBD7 PNP MCM7 KATNAL2 DNAJB1 SQSTM1 MYH14 SRSF11 CMTR1 HSD17B12 TOMM7 HSD17B4 EIF2S2 AHNAK NME3 SRSF3 SERPINA3 DDHD1 SLC25A12 SMU1 ELOB HTATSF1 PSMD12 GNPDA1 RPLP0 TRIP11 RPS3A COX4I1 RPRD2 NSFL1C NSF ZNF516 XRCC6 IMMT PSMD3 ARFGEF2 PAIP1 CANX EEF2 MCM5 DCD RPS16 SAFB NME1-NME2 CCT7 TPI1 AMPD2 ANO5 AGAP3 CCT3 PTBP1 PSAT1 FHL1 JUN ZNF605 DDX43 TBC1D15 RPL19 ATP5F1B ACTN2 CCT8 CDC37 TAF9 SETX MYH10 MYBBP1A HSPA9 HNRNPK DSG1 H2AZ2 SMC1A GPATCH4 TMED10 PPFIA1 VAT1 NUP50 CCAR2 SIN3A BLM YTHDF2 PALLD ALPK3 SURF4 ISYNA1 PPP1CA SLC25A4 HSPH1 TRAP1 RPL6 NDUFV1 RBM25 H1-4 VAPA HADHB FMR1 CUL5 COPS3 SRP68 HAT1 RPS3 ACO2 CACYBP PSME3 EIF3F PPP2R1A ARF3 PCBP1 ALDH7A1 VPS26A HSP90B1 NOP2 RPL3 RIF1 ZFR RAB5A LBR RPL7L1 PUS7 PHF10 VDAC3 EIF2S3 RPS8 PFAS GNL2 FLNA XRCC5 ESF1 RRM1 CCDC25 LEO1 RPL22 RPN2 WDR70 ALDH4A1 ZNF622 NONO CD2AP BCLAF1 DHX15 IBTK COPA IQGAP1 RPS6 VPS25 CEP192 RUVBL1 RSF1 BRI3BP RPS27A STMN1 BTF3L4 VDAC1 SEC24C MT-CO2 EIF3K RUVBL2 NOC3L ESD PHB2 DDX18 ATP1B3 DCTN1 BCAP31 TMED9 VARS1 PFKFB3 SMARCC2 UBA1 PLS3 HNRNPR NUP210 RIC8A RAC1 PCDHA3 DNM2 SYNGAP1 RPL24 DYNLL1 GPKOW GLS HNRNPA1 PGRMC2 EIF2S1 BBX SMARCA5 RPL8 EXOC5 RPL5 NARS1 ILF3 SPART HCFC1 HARS1 KIF5B SSR4 PCM1 PEBP1 MKI67 HSPA4 USP9X CSE1L SRP54 OAT IPO7 PSMD11 THAP4 ISOC1 TOMM40 PSMB5 NPM1 FEN1 RCC2 HPRT1 RBBP7 PRMT5 NAT10 SRPK1 NOP56 ATP5MF STIP1 RPS2 DPP3 AP1M1 TMPO TSN MED1 PIAS2 EPB41L3 ATAD3A ACTR2 EIF3L EIF3D PPP2CA RBM14 PRKAG1 ARPC3 ZGRF1 CAMSAP1 RFC3 AAAS CDK2 CCT4 SEC61A1 EIF3B IGF2BP1 SF3A1 CYB5R3 MYO6 NASP BLVRA RPL15 COQ8A PLEC KPLCE RPL36

Column: mmc2.xlsx-PROSTAR_GINS1_HU_Outlier_list-Protein_Name
Genes (8): PHF10 EIF3F C1QBP PSMA3 ATP5F1E SAR1B ALDH4A1 TLN1

Column: mmc3.xlsx-SAINT_NT_GINS2_vs_HEK293-Prey; mmc3.xlsx-SAINT_GINS2_NT_Results_interact-Prey
Genes (340): PHB1 RPLP1 HSPA8 EIF5A PXMP2 ATP5MG CKB BLVRA HSPA9 TMOD3 GANAB CORO1C RPS18 HSP90AA1 GOT2 HK1 MIF PAFAH1B2 RPS3A CLTC PSMD6 MDH1 NPEPPS MYH9 APEX1 RPL7 PSMC2 ARF3 PGD GINS2 ACAT2 TOP2A TKT GPI TFRC DHX9 IPO7 AHCYL1 UBAP2L H2AZ2 EEF2 PSAP HSP90AB1 SUGT1 MARK2 PSMD2 PTPN11 ATP5F1B CCZ1 IDH1 DPYSL5 TXNL1 OBI1 RUVBL2 TRIM28 ANP32B CACYBP TPD52L2 RPS27 NUP50 CCDC22 DVL2 GINS4 PFDN2 HSPD1 TK1 RPS15A G3BP1 PSPC1 CCT4 AARS1 AHCY HNRNPU HNRNPA2B1 MRE11 RPL21 TAF9 NANS PKN3 SRP54 COX4I1 FKBP4 NME1-NME2 RPS2 RRP1B GNA13 GART EIF2S1 GINS3 PSMD4 IGF2BP1 RACK1 PPP1CA DPP3 EIF3C DRG1 NSUN4 PHB2 ENO1 ILF3 HSPA1A BLVRB RPL11 ALDH7A1 PSMD3 BCR B2M NCKAP1 TLN1 KPNA2 ALDH18A1 RUVBL1 CCT7 XRCC5 CCT2 CCT6A RPS16 RANBP2 PPP1CC TMPO VDAC1 RPL7A LRPPRC TCP1 PALLD TBC1D15 CD2BP2 PDXK RPL13 CCT5 PHGDH FBL DVL3 RPS5 XRCC6 NACA UQCRQ VIM CSTF2T MATR3 CHTF8 PSMD1 BCLAF1 CPNE3 GAPDH PTBP1 TP53 SLC25A3 CTTN FASN ARCN1 HNRNPK TRAP1 RAB1B RPL24 ASNS HNRNPA1 ALDOA PREX1 EIF4G1 ATXN2L H4C1 RPLP0 VDAC3 NONO RPL23A SNRPB ZC3HAV1 PRKAR2A RPL27A GINS1 CSE1L RPS8 CCT8 ETF1 RPN2 PFKP H1-4 PGK1 DYNC1H1 CDK1 LDHB KDSR CAPZA2 UBA1 SERPINA3 HCFC1 VDAC2 YWHAB RPS3 TUBB RPL18 DNAJB1 S100A11 SLC25A6 ZNF605 MDH2 ILF2 EIF3H DDX39A PLS3 PSME3 DAD1 PSMD11 CSK AKR1B1 SNRPD3 MKI67 HLCS H1-2 HDLBP HSPH1 ANXA5 PRKCA HPRT1 CAPN2 NUFIP2 RPL13A SLC25A5 PRDX6 TJP1 VPS51 CAP1 PA2G4 EIF4A2 GSR YWHAE TBL2 UBE2M EEF1A1 PFN1 VPS16 RPL15 RPL5 HNRNPL ACTN4 ANP32A ACACA SF3A3 AKAP1 MSN CSDE1 RPL19 MYO1C PGAM1 VCP DDX3X KANSL3 EIF3M LRRC59 DARS1 HADHB LDHA PPIA TAGLN2 DYNLL1 RPL4 PAICS PFKL PKM HNRNPC RPS9 SETX PCCA AMBP RPL10A RPL14 HAT1 EIF2S3 VARS1 PSMA7 USP10 TRIP13 FXR2 RPL12 SNU13 YWHAQ EBP GNA11 SF3B2 EDC4 CLIC1 NCOA2 PRDX1 RPS23 GALE EIF4A1 ACLY RPS4X RPL6 MCCC1 NDUFV1 PC RBM27 SHMT2 CAPN1 NOL8 NUDC MACROH2A1 MTHFD1 YWHAZ PSAT1 SNRPE EEF1G IFIT5 RANGAP1 PLEC PARP1 ANXA2 PRRC2C DDX21 SQSTM1 TBC1D24 AZGP1 PCBP1 ATP6V0C HNRNPM DDX39B RNF168 TSN ECI1 DVL1 RAN RPS10 CMYA5 EIF3B KPNB1 USP24 EPG5 FLNA MGST3 HNRNPF NUCLEOLIN VPS35 RECQL TGM2 SERPINA1 PLCB3 NAE1 SYNGAP1

Column: mmc3.xlsx-SAINT_NT_GINS2_vs_HEK293-PreyGene; mmc3.xlsx-SAINT_GINS2_NT_Results_interact-PreyGene
Genes (339): CSTF2T PPP1CA PHB1 GINS2 PFKL NONO MGST3 B2M RPL12 ACACA NAE1 ACTN4 SLC25A6 RPL5 TXNL1 PPP1CC EIF3H CSE1L DRG1 HSPA1A SNU13 IPO7 UBE2M GOT2 HSPA9 AKR1B1 USP10 CMYA5 RPL10A PREX1 IGF2BP1 RPL6 AARS1 YWHAQ CCDC22 SLC25A3 ZC3HAV1 HNRNPL VDAC1 YWHAZ RECQL ANXA5 PGK1 GINS4 BCLAF1 HK1 MARK2 HADHB RPS16 EDC4 KPNB1 PXMP2 CCT7 VCP RBM27 NANS EEF2 CSK MDH2 KPNA2 DDX3X MIF ENO1 RPN2 RPL13 PSMD3 CHTF8 PA2G4 DYNC1H1 CORO1C RUVBL2 PAICS CLIC1 EIF2S3 ALDH18A1 NUP50 DPYSL5 ACAT2 TGM2 PRDX6 CCZ1 NUFIP2 TAGLN2 ALDOA CCT8 DPP3 TMOD3 PSME3 HSP90AB1 TBC1D15 YWHAE TFRC HSPH1 ANP32A DHX9 SERPINA1 RPL19 RPS18 H1-4 AMBP SHMT2 GANAB RAN ARCN1 RPL11 SNRPD3 UBAP2L CAPN1 VARS1 EEF1G PGD CKB RPLP0 GALE IFIT5 S100A11 DDX39A RACK1 DVL3 AHCY PKM ANXA2 PARP1 CCT6A HNRNPM APEX1 ALDH7A1 PRRC2C LRPPRC VDAC2 EIF4A2 RPL24 CDK1 HLCS VIM RPS3 TUBB MCCC1 TMPO KANSL3 RAB1B GNA13 EIF3B BCR MTHFD1 TPD52L2 HNRNPA1 TLN1 YWHAB PFDN2 VPS35 COX4I1 HSPD1 PRDX1 HNRNPA2B1 SF3B2 CACYBP SNRPE RPL7 ATP5MG HNRNPU PSAP NACA PALLD UBA1 RPS10 H4C1 TAF9 GINS3 PLCB3 TSN VDAC3 PSMD2 TK1 HNRNPF CAPN2 MRE11 PSMD1 FKBP4 RPL14 NDUFV1 AKAP1 LDHA PSAT1 TP53 EIF5A H1-2 PSMC2 EIF4A1 RPS3A MSN TBC1D24 HDLBP PSPC1 PAFAH1B2 MKI67 LDHB SUGT1 FASN CTTN PC EBP FBL EIF3M TBL2 EPG5 PRKCA CAPZA2 GART SF3A3 BLVRB ATXN2L HNRNPK XRCC6 BLVRA TCP1 RUVBL1 NSUN4 NPEPPS IDH1 VPS51 RANGAP1 VPS16 HAT1 PGAM1 NOL8 SERPINA3 RPL27A OBI1 TJP1 ATP6V0C RPS2 PFN1 NCOA2 RPS15A TRAP1 DVL2 HSPA8 HCFC1 PSMA7 LRRC59 RPL15 KDSR RPL7A RPS23 RPS5 RANBP2 GSR H2AZ2 PSMD6 DAD1 EIF4G1 EIF2S1 RPL4 AZGP1 PTBP1 MYH9 ASNS HPRT1 TRIP13 PHB2 PHGDH GAPDH PLS3 ARF3 RNF168 EEF1A1 PSMD4 HSP90AA1 GINS1 TOP2A DYNLL1 PPIA USP24 ANP32B DDX39B RRP1B NCKAP1 AHCYL1 PTPN11 PSMD11 DDX21 RPL21 PFKP EIF3C ZNF605 FLNA DNAJB1 RPL18 SLC25A5 ATP5F1B SETX GPI RPLP1 NUDC MATR3 RPL13A CCT2 PCBP1 CPNE3 NUCLEOLIN TRIM28 GNA11 CD2BP2 SQSTM1 RPS27 ILF3 ETF1 PCCA PKN3 ACLY RPS9 ECI1 RPL23A CCT4 MYO1C CLTC TKT RPS4X ILF2 UQCRQ SRP54 DARS1 FXR2 SNRPB RPS8 G3BP1 MACROH2A1 PDXK CSDE1 SYNGAP1 MDH1 HNRNPC DVL1 XRCC5 CAP1 PRKAR2A CCT5 PLEC

Column: mmc3.xlsx-SAINT_NT_Analysis_GINS2_vs_GFP-Prey
Genes (365): FBL BIRC6 GANAB MSN HSPA9 PFKP VPS51 DPP3 NUP50 RPL24 EIF2S3 EDC4 PLCB3 RPS9 SQSTM1 DPYSL5 VDAC2 DDX39A EIF4A2 GSR TRIP13 H4C1 DDX3X YWHAZ PCBP2 SUGT1 RPS2 PTPN11 CACYBP RPL10A EIF5A MDH1 PSMD4 TAOK1 DDX21 CCT7 RBM27 PGK1 ANXA5 RASAL2 DAD1 PAICS HNRNPK DVL3 PC EIF3B IRF2BP2 ACACA EIF3H NONO AAGAB TCP1 PFDN2 NACA VIM PDXK UBE2M RPL15 RPS18 PSMD6 CCT2 HSPA1A CRACD GPI ATP5MG RPL5 HPRT1 CSE1L CCZ1 LRG1 H2BC9 FLNA PRKAR2A AHCY KMT2D MACROH2A1 VDAC3 CEP97 PRRC2C TSN PHF3 H1-4 GART MATR3 TAGLN2 ASNS MKI67 NUFIP2 AARS1 DYNLL1 ILF3 ANKRD26 PHB2 HNRNPA1 SYNGAP1 ANXA2 RACK1 MB21D2 FXR2 EEF1A1 HNRNPL AKR1B1 TTLL12 TLN1 PSPC1 PRKCA VPS35 DYNC1H1 GLS ALDOA RUVBL1 PHGDH HSPA8 HNRNPA2B1 CORO1C RPL23A EBP PA2G4 MAST2 HNRNPU SH3D19 PPP1CC PSMD3 RPS5 HNRNPM RPL6 NSUN4 IDH1 PKM GNA13 NCKAP1 G3BP1 GOT2 SF3B2 GINS4 PGD AMBP TMPO MARK2 CCT4 PGAM1 ARCN1 PFKM RPLP0 DSP ARF3 BLTP3A TK1 RAB1B CSK CAPN2 NUCLEOLIN SRP54 RANBP2 LRPPRC IFIT5 ENO1 LCP1 FXR1 PSMA7 PCCA KPNA2 CPNE3 PKN3 UBA1 SHMT2 DNAJB1 HNRNPC RPS10 VCP HSP90AA1 RPL12 IPO7 PDS5A PLEC BLVRA HK1 PARP1 RPN2 SF3A3 CSDE1 PRDX1 NME1-NME2 RPS8 LRRC59 AKNA STK11IP HADHB RUVBL2 NANS CTTN ALDH18A1 RAN HCFC1 MAP1A PHB1 VDAC1 EPG5 ATXN2L SLC25A6 SNRPD1 BAZ1A ABI3BP TRAP1 MAP1B DVL1 FKBP4 CCT8 ATP5F1B SMG7 TAF9 PPP1CA SNRPE PPIA PSAT1 TFRC USP24 ANAPC5 PFN1 PSMD11 SETX ACLY S100A11 RPS16 PRDX6 EEF2 EIF2S1 TXNL1 CDK13 GAPDH ACTC1 CD2BP2 MDH2 B2M PSMD1 BCLAF1 RPL7A YWHAB PTBP1 MRE11 H2AZ2 DRG1 NPEPPS PLOD2 GINS2 FTSJ3 MYO9B EIF3M CDK1 EIF4A1 UQCRQ CHTF8 CCT6A CAP1 SERPINA3 AKAP1 GNA11 RPL21 TBC1D15 PSME3 VARS1 TP53BP2 TPD52L2 GINS3 TP53 DVL2 CLTC RPL27A SERPINA1 RPS3A MAP4 SHROOM3 PCBP1 RPLP1 AP2A1 SNRPD3 PALLD AZGP1 DARS1 YWHAQ HDLBP RPL18 SLC25A3 TUBB SNW1 RPL14 EIF3C XRCC5 OBI1 NBAS RRP1B AHCYL1 LDHA TCERG1 ILF2 SARM1 ACTN4 FASN TKT TMOD3 MTHFD1 HAT1 GINS1 TEX2 AGT CLIC1 PSMD2 RBP4 HSP90AB1 ALDH7A1 IGF2BP1 RPS3 RPS15A RPL13A CCT5 YWHAE TRIM28 COPS8 MYO1C TNRC6A RPS27 COX4I1 SNRPB NOL8 PSMC2 RPL19 HLCS EEF1G RPL7 RANGAP1 ANP32B INTU NDUFV1 MGST3 LDHB RPL13 DDX39B CAPN1 CCDC22 ATP5F1A CKB ACAT2 KDSR HSPH1 SLC25A5 RECQL HNRNPF MCCC1 H1-2 RAB11B NUDC XRCC6 MYH9 TTC28 RPS4X CAPZA2 TPX2 DHX9 RPL4 RPS23 PFKL KPNB1 RPL11 HSPD1 MAGOH

Column: mmc3.xlsx-SAINT_NT_Analysis_GINS2_vs_GFP-PreyGene
Genes (365): PSMC2 MYH9 PGK1 EIF2S1 PGD PPP1CC PPP1CA DDX21 FASN ABI3BP RRP1B HSPA9 RBP4 ATXN2L ANXA2 PSAT1 CAPN2 ANP32B NUDC NDUFV1 LRG1 RPS5 SHROOM3 PHF3 CLTC RPL11 ANKRD26 GINS2 STK11IP XRCC6 EEF2 SNRPD3 IGF2BP1 H2AZ2 ACACA KMT2D RPN2 TK1 UBE2M KPNB1 RPS15A GSR HADHB CSDE1 ACTC1 TCERG1 RPL18 HNRNPA1 SHMT2 RPS4X SUGT1 AGT RUVBL2 SMG7 ATP5MG ATP5F1A TAGLN2 RPL13A BLVRA RPS3A DAD1 NUCLEOLIN RPS2 DDX39B DYNC1H1 RPS8 PDS5A IFIT5 AHCYL1 RPLP1 PSMD3 ALDH18A1 HSPA8 RPS9 RECQL H1-4 ILF2 GOT2 RPL27A KDSR CCDC22 TEX2 KPNA2 TPX2 RPL14 NOL8 PLOD2 AP2A1 MYO1C PKN3 PRKCA CCT6A MCCC1 PLEC PSMA7 RPL7 EIF4A2 MAST2 RPS27 CSK PCCA CRACD CEP97 ACAT2 CORO1C SNW1 SERPINA3 RANGAP1 CHTF8 ALDH7A1 PHB1 FXR2 LCP1 MAP1B TPD52L2 UBA1 GNA13 MARK2 DPP3 PHGDH MDH1 SQSTM1 CCT7 EIF4G3 HSPA1A XRCC5 RPL13 PA2G4 ACLY PTBP1 MGST3 HK1 PSMD1 HDLBP DDX3X BAZ1A NANS GNA11 EIF2S3 SNRPB IPO7 GINS4 PSME3 ACTN4 RPL4 PCBP1 EIF3H CCT2 HNRNPF MYO9B GLS H4C1 EDC4 MTHFD1 PSMD4 AZGP1 SLC25A3 LDHB COPS8 AAGAB SLC25A6 PTPN11 EIF5A ANXA5 PCBP2 SRP54 S100A11 RAB1B DRG1 CPNE3 MKI67 CACYBP TCP1 HNRNPA2B1 HNRNPK PKM PAICS LDHA EIF3B HNRNPL PLCB3 FXR1 GAPDH GINS3 VCP B2M RPL19 PDXK UQCRQ RPS16 HSPH1 H1-2 INTU RASAL2 ANAPC5 MACROH2A1 LRPPRC CKB TNRC6A RPL5 PPIA PRDX6 VDAC1 BIRC6 PC TMPO RPL7A HNRNPM TRIP13 NPEPPS HSP90AB1 TXNL1 EPG5 VPS35 ATP5F1B H2BC9 FBL RACK1 TUBB RAB11B RPL23A MDH2 MATR3 YWHAQ LRRC59 CDK1 RBM27 TRAP1 NONO PFN1 SARM1 AMBP HNRNPU MRE11 AKAP1 RPL12 RPL10A EEF1A1 SF3A3 IRF2BP2 PRDX1 AKR1B1 VPS51 ARF3 RPL24 AKNA GANAB BCLAF1 YWHAZ IDH1 MSN AHCY RPL21 RPS18 DPYSL5 DNAJB1 SETX TTC28 NCKAP1 CAPN1 SH3D19 GINS1 SF3B2 CSE1L HAT1 PGAM1 ARCN1 PFKM DARS1 TMOD3 SNRPE MAGOH VARS1 YWHAE DSP TAOK1 TSN DVL2 RUVBL1 G3BP1 DYNLL1 EEF1G RPS3 NBAS HPRT1 ASNS PFKL DHX9 HSP90AA1 SNRPD1 CCZ1 HNRNPC PSMD2 GPI CAP1 NACA TLN1 VIM TTLL12 PFKP DVL1 AARS1 TKT ALDOA MAP4 PSMD6 EBP YWHAB CAPZA2 CCT5 PARP1 CTTN TAF9 BLTP3A RPLP0 RPL6 PSPC1 MB21D2 RAN FTSJ3 MAP1A CDK13 PRKAR2A HCFC1 EIF3M VDAC3 RANBP2 NUFIP2 HSPD1 ILF3 CCT8 FLNA RPS10 NUP50 EIF4A1 ENO1 CCT4 SYNGAP1 CLIC1 SLC25A5 USP24 DDX39A COX4I1 EIF3C PRRC2C TP53 NSUN4 FKBP4 TBC1D15 OBI1 DVL3 TRIM28 GART TFRC RPS23 PSMD11 PFDN2 HLCS VDAC2 RPL15 CD2BP2 PALLD TP53BP2 SERPINA1 PHB2

Column: mmc3.xlsx-SAINT_NT_Analysis_GINS2_vs_GFP-HEK293FT_Control_selection; mmc3.xlsx-SAINT_NT_Analysis_GINS2_vs_NLS-HEK293FT_Control_selection
Genes (13): SERPINA1 OBI1 DVL1 SERPINA3 GINS2 DVL3 AMBP TXNL1 DVL2 GINS3 EPG5 B2M NACA

Column: mmc3.xlsx-SAINT_NT_Analysis_GINS2_vs_NLS-Prey
Genes (341): IGF2BP1 HK1 MARK2 RPL13 RACK1 RECQL CCT4 ANXA5 VDAC3 H2AZ2 CAPN2 SNRPE RPS15A UBAP2L VPS51 RPS3 H1-4 TBL2 HADHB CDK1 ALDOA VCP VDAC1 CLTC H1-2 ACTN4 PCCA MCCC1 HSPD1 ANP32B NONO YWHAQ DARS1 PAICS H4C1 TK1 ACAT2 NCKAP1 DPYSL5 HNRNPC CCT2 HSPA1A BLVRB HDLBP MDH2 HNRNPK ATP5MG TJP1 CD2BP2 HSP90AA1 EIF3M EIF2S1 CSE1L PGAM1 PHGDH SETX SUGT1 VIM NME1-NME2 APEX1 EIF5A S100A11 RPL11 PSMC2 GSR RPS5 PSPC1 CCT7 ACACA YWHAE PSMD4 RPS3A PFKP RPL12 CAPN1 GINS3 MDH1 USP10 GALE KDSR EIF3C RPL7 CACYBP IPO7 PRRC2C RPS9 AHCY CCT6A RPS16 HNRNPM PSME3 EIF4G1 EEF1G GNA11 DDX39A CCDC22 PPP1CC SLC25A5 ZC3HAV1 HSP90AB1 GINS1 PFKL CCT5 PPP1CA HSPA9 TUBB IDH1 RPL14 RPS18 PRKAR2A ACLY AKR1B1 LRPPRC RPS4X NUP50 CKB TRAP1 ETF1 PSAP SLC25A6 CORO1C TCP1 RPL10A ARF3 MGST3 DYNC1H1 ATXN2L PLS3 FASN BCR PLEC RPS8 RPN2 ANP32A ALDH18A1 TRIP13 VPS35 TRIM28 RPS23 AARS1 SERPINA3 PHB1 PRDX1 PKN3 PREX1 PTPN11 XRCC6 CAP1 LDHB MTHFD1 HNRNPA1 IFIT5 GANAB GINS2 RPL7A TBC1D15 CSDE1 DNAJB1 PDXK TP53 RANBP2 PHB2 CCZ1 PC RPL5 RPL18 LDHA AZGP1 ILF2 MKI67 PSMD2 TKT RPL4 TBC1D24 RUVBL2 TPD52L2 RPS10 HPRT1 RPL15 EBP PPIA SNRPD3 PGD PSMD11 G3BP1 COX4I1 RPL21 RPLP1 OBI1 NUFIP2 EIF2S3 DAD1 FLNA RPS2 GPI CSK PXMP2 RAN ZNF605 NUDC NOL8 EIF4A1 MATR3 SERPINA1 TOP2A AHCYL1 HCFC1 SNU13 BCLAF1 SYNGAP1 MIF NPEPPS PGK1 PSAT1 AMBP RPL27A FBL PALLD EPG5 ARCN1 USP24 RPL23A NANS ALDH7A1 PA2G4 RPL6 PAFAH1B2 EIF3B HNRNPA2B1 ATP5F1B TXNL1 TFRC TAF9 NAE1 RAB1B NSUN4 SNRPB ILF3 ATP6V0C MRE11 PFN1 NDUFV1 EIF4A2 AKAP1 RPL13A ENO1 MACROH2A1 VPS16 SHMT2 TMPO PSME1 LRRC59 HNRNPU PLCB3 PSMD6 DDX39B SRP54 HLCS EDC4 DYNLL1 TMOD3 B2M GOT2 DVL1 PRKCA RPL19 VDAC2 RPS27 PFDN2 YWHAB PSMA7 FXR2 SF3A3 RANGAP1 SQSTM1 TAGLN2 PCBP1 FKBP4 ASNS PSMD1 RNF168 UBE2M KANSL3 DDX3X HSPA8 YWHAZ VARS1 GART GNA13 RPLP0 CMYA5 HAT1 UBA1 SF3B2 MYO1C TLN1 PSMD3 RBM27 CAPZA2 CPNE3 MSN CLIC1 TSN MYH9 DVL2 DHX9 KPNA2 CTTN EIF3H GINS4 HSPH1 TGM2 NCOA2 PKM DPP3 ANXA2 NACA RRP1B KPNB1 UQCRQ CCT8 XRCC5 EEF2 NUCLEOLIN PTBP1 PARP1 HNRNPL DVL3 DDX21 DRG1 SLC25A3 ECI1 BLVRA RPL24 HNRNPF CHTF8 EEF1A1 GAPDH CSTF2T PRDX6 RUVBL1

Column: mmc3.xlsx-SAINT_NT_Analysis_GINS2_vs_NLS-PreyGene
Genes (340): VDAC1 CORO1C EIF2S3 PPIA MRE11 CLTC EEF1A1 RUVBL2 DARS1 TSN RPL27A PTPN11 EBP PC NPEPPS EIF3H UBAP2L YWHAE RPL13A ATXN2L RPLP1 FLNA RPL13 MCCC1 PCBP1 HNRNPM MDH2 RANGAP1 SERPINA3 DYNLL1 AHCYL1 RUVBL1 MSN PSMD4 TBL2 SNRPD3 PSAT1 BCR OBI1 XRCC5 DHX9 HPRT1 RANBP2 RAB1B TLN1 PARP1 CAPN2 KANSL3 RPS2 CKB HLCS RPL14 FXR2 RPL7 AKAP1 RPL19 RACK1 PCCA TAGLN2 ENO1 PSME3 PSMC2 GSR AHCY NUFIP2 HNRNPL RPS16 GOT2 GNA11 HNRNPU LRRC59 CTTN TRIP13 XRCC6 RPL24 PSMA7 HDLBP ACACA AZGP1 EPG5 ECI1 RPS8 PSAP LRPPRC TMOD3 ATP6V0C RPL4 GINS3 CAPZA2 IGF2BP1 NCKAP1 VPS35 UBA1 SNRPE MGST3 RNF168 RPS3 HNRNPA1 PSMD2 EDC4 PGK1 TFRC PFDN2 NONO RPL7A PFKP DDX21 USP10 RPS15A HK1 ATP5F1B CDK1 ANXA5 HSP90AA1 GINS2 TPD52L2 KPNB1 NSUN4 NDUFV1 GART MYH9 H1-4 RPL5 PKN3 EIF2S1 EIF3C CMYA5 DAD1 AKR1B1 CACYBP RPLP0 FKBP4 TRIM28 MATR3 TKT RPS23 VPS16 PFKL DNAJB1 TJP1 DDX39A PGAM1 PAFAH1B2 CCT4 BLVRB CCT8 TBC1D24 MTHFD1 MACROH2A1 NUDC EIF4G1 PKM CSE1L TOP2A CCT6A MKI67 KPNA2 RPS10 RPS27 RAN HSPA9 PRRC2C FBL LDHB GALE CHTF8 CLIC1 AARS1 CCDC22 PHB1 TRAP1 PSMD11 CAPN1 LDHA ACAT2 GINS4 H1-2 CCT7 DPP3 RRP1B PSMD1 RBM27 SQSTM1 HCFC1 PRDX6 TGM2 RPL6 CPNE3 DPYSL5 YWHAQ B2M NCOA2 SYNGAP1 CSDE1 BLVRA HSP90AB1 PPP1CC ASNS SNRPB ACTN4 EIF4A1 YWHAB GANAB DRG1 RPS3A DDX39B ARCN1 IFIT5 PTBP1 ILF3 COX4I1 RPL23A HSPA1A SNU13 PLEC ANP32A DVL2 ANP32B CCT5 PGD GPI MYO1C CSTF2T RPL15 ACLY RPS4X USP24 PSMD6 NUP50 PRKAR2A SRP54 EIF4A2 NUCLEOLIN PA2G4 TBC1D15 RPL12 H2AZ2 AMBP RPL21 NOL8 TCP1 UQCRQ PSME1 PLCB3 H4C1 GAPDH CAP1 EEF2 RPL18 HNRNPC RPL11 VCP KDSR HNRNPA2B1 VARS1 HSPD1 PFN1 IDH1 VIM RPS18 ATP5MG UBE2M YWHAZ PHB2 PPP1CA SF3B2 VDAC3 SUGT1 TAF9 CCZ1 BCLAF1 RPS9 CCT2 RECQL FASN MARK2 RPS5 SHMT2 IPO7 ALDOA MIF HNRNPK NAE1 SETX TXNL1 HSPH1 PAICS CD2BP2 EEF1G DYNC1H1 PALLD MDH1 PXMP2 ANXA2 ILF2 DDX3X NANS HAT1 APEX1 RPN2 TUBB PRKCA VDAC2 ETF1 TMPO SLC25A3 ALDH18A1 DVL3 PHGDH EIF5A PREX1 EIF3M SERPINA1 SF3A3 VPS51 TP53 SLC25A5 ZC3HAV1 NACA PSMD3 G3BP1 HSPA8 S100A11 PRDX1 GINS1 CSK PDXK ALDH7A1 HADHB PSPC1 SLC25A6 DVL1 EIF3B RPL10A GNA13 TK1 PLS3 ARF3 HNRNPF ZNF605

Column: mmc3.xlsx-PROSTAR_GINS2_HU_filter_Log2FC-Protein_Name
Genes (356): AKR1B1 PSPC1 PGAM1 PSAT1 EIF2S3 DVL3 MYO1C H4C1 TPD52L2 RANBP2 ILF3 PARP1 OBI1 ARF3 DRG1 SLC25A5 TRIM28 ASNS RUVBL1 NME1-NME2 HCFC1 IFIT5 CAPN2 UBE2M VPS35 SF3B2 TP53 MYH9 AARS1 PRDX6 HNRNPF DPYSL5 SNRPD3 HNRNPA1 SLC25A6 GSTT2B MATR3 MDH2 CORO1C RAN ANP32B RANGAP1 YWHAQ PPP1CA TMPO PPIA FXR2 HNRNPL PRDX1 CCT4 BCLAF1 CAP1 ALDOA TBL2 ACACA PFKL AKAP1 H2AZ2 PLEC IBTK LDHA RNF168 EIF3H ATP5F1B HSPD1 HSP90AA1 HPRT1 LDHB PCCA RPS10 CD2BP2 RAB1B TPI1 NUCLEOLIN ZNF605 EEF1G ENO1 SLC25A3 SHMT2 NOL8 PSMD1 PFN1 EEF2 PRKCA DNAJC19 RACK1 SNU13 HSPA1A EIF4A2 CSTF2T HNRNPU UQCRQ PIGS PSMD11 PSME3 CAPZA2 EIF3C RPS3 YWHAE USP24 RPS15A DARS1 SRP54 PFDN2 VPS16 PTBP1 SUGT1 ILF2 UBAP2L CCT2 DYNLL1 DYNC1H1 NCOA2 SF3A3 TP53BP1 RBM27 GPI HNRNPM ATP5F1E TJP1 YWHAZ DAD1 DPP3 RRP1B TK1 TBC1D24 GART RPL7A GINS2 TAF9 CCZ1 ALDH7A1 CSDE1 GAPDH PHGDH KDSR TCP1 ETF1 CTTN PCBP1 RUVBL2 EIF4G1 GNA11 DNAJB1 PTPN11 APEX1 GANAB PAFAH1B2 MKI67 RPL23A ALDH18A1 IDH1 EIF4A1 ACTN4 RPL14 VIM CCT7 NONO EDC4 TGM2 EPG5 CCT8 PLS3 ANXA2 VDAC2 XRCC6 YWHAB IPO7 RPL13A PAICS PSAP IQGAP1 RPL21 RPL15 ACLY DHX9 ACAT2 SPTBN5 RPL13 RPLP1 TXNL1 H1-2 HSPH1 DDX3X PC GINS3 H1-4 IGF2BP1 RESF1 RECQL CACYBP LRPPRC ATP6V0C CCT5 NPEPPS CDC5L BRD4 VARS1 ATXN2L HLCS DDX39A ECI1 SERPINA3 MACROH2A1 PHB2 FBL HNRNPA2B1 EIF3B MARK2 HDLBP TKT RPS27 TFRC PKM BLVRB SQSTM1 RPS23 ANP32A VDAC3 SERPINA1 CAPN1 PFKP RPL7 VCP HNRNPK RPL6 CCDC22 COX4I1 TBC1D15 RPLP0 FLNA CMYA5 TRAP1 CSK CLIC1 XRCC5 PREX1 DVL1 EIF2S1 HSPA9 HNRNPC PGK1 CKB ATP5MG NUFIP2 NANS RPS4X RPS2 PSMD2 PSMA7 TOP2A PALLD NCKAP1 SNRPB PSMD3 NDUFV1 BLVRA RPL10A PXMP2 PSMD6 AMBP GINS4 GINS1 AHCY RPL18 TAGLN2 NUDC HAT1 RPS8 FASN PRRC2C RPS3A BCR PRKAR2A MCCC1 NPM1 RPL12 PSMD4 CHTF8 CDK1 TLN1 GALE SETX MRE11 RPS18 NACA MIF KPNB1 HSPA8 MGST3 ABCF1 EIF3M ZC3HAV1 PDXK KPNA2 RPL11 DVL2 CCT6A HSP90AB1 SNRPE RPL4 MDH1 PHB1 GOT2 CWF19L2 PLCB3 RPS9 SYNGAP1 AHCYL1 RPS16 RPL5 MSN LRRC59 VPS51 FKBP4 UBA1 S100A11 G3BP1 HADHB B2M NSUN4 ARCN1 PSMC2 CPNE3 AZGP1 DDX39B RPL27A RPN2 NUP50 RPS5 USP10 NAE1 RPL19 PA2G4 EBP PKN3 KANSL3 MTHFD1 HK1 PGD GNA13 TMOD3 TRIP13 PPP1CC EEF1A1 DDX21 CLTC RPL24 TSN CSE1L GSR TUBB SRBD1 VDAC1 ANXA5 EIF5A

Column: mmc3.xlsx-PROSTAR_GINS2_HU_Outlier_list-Protein_Name
Genes (8): PAFAH1B2 BLVRB PRKAR2A RPLP1 BCR ATP5F1E ANP32A AZGP1
